Paper: PMC7437177 (part 5 of 5)
Source: Rummagene, which extracts columns of genes from supplementary tables. Genes are given as human symbols even where the study used another organism, and not in the table's order.

Column: 40478_2020_1021_MOESM5_ESM.xlsx-HepG2_transcripts-MATR3_HEPG2
Caption: List of unique annotated transcripts bound by MATR3 and hnRNPM at 3′-UTR, **5**  Additional file 5: Table S3. List of transcripts bound by MATR3 and hnRNPM in K562 and HepG2 cells
Genes (1886): AACS AADAT AAR2 ABCA1 ABCB1 ABCC1 ABCC2 ABCC6 ABCD1 ABCD3 ABCG5 ABCG8 ABHD10 ABHD17A ABHD2 ABI1 ABITRAM ABL2 ABLIM1 ABTB2 ABTB3 ACACA ACAD9 ACADSB ACAP2 ACAT2 ACKR4 ACP1 ACSF3 ACSL3 ACSL5 ACSS2 ACTG2 ACTL10 ACTL7A ACTN1 ACTN4 ACTR10 ACVR1 ACVR2A ACYP1 ACYP2 ADAM32 ADAT2 ADCY9 ADD1 ADGRF3 ADGRG6 ADGRL2 ADIPOR2 ADK ADNP2 AEBP2 AFDN AFF1 AFF4 AFG1L AFG2A AGAP3 AGFG1 AGMAT AGO3 AGPS AGTPBP1 AHCYL2 AHDC1 AHNAK AIG1 AK4 AKAP1 AKAP13 AKAP19 AKR1A1 AKT2 ALCAM ALG13 ALKBH1 ALKBH3 ALOX12 ALPP ALS2 AMBP AMBRA1 AMD1 AMDHD2 AMFR AMIGO3 ANAPC10 ANGPTL1 ANGPTL3 ANKDD1B ANKLE2 ANKRD11 ANKRD12 ANKRD17 ANKRD28 ANKRD53 ANKS1A ANO6 ANPEP ANXA5 AP1AR AP2A2 AP2B1 AP5M1 APBB2 APLP2 APMAP APOA1 APOL2 APTX ARB2A ARFGEF1 ARFGEF2 ARFIP1 ARHGAP12 ARHGAP15 ARHGAP17 ARHGAP18 ARHGAP21 ARHGAP26 ARHGAP29 ARHGAP32 ARHGAP5 ARHGEF10L ARHGEF12 ARHGEF16 ARHGEF18 ARHGEF28 ARID1A ARID2 ARID4A ARID5B ARIH1 ARL15 ARL17B ARL8B ARMC8 ARMC9 ARMCX5 ARMCX5-GPRASP2 ARSB ARSD ARSG ARTN ARV1 ASAP2 ASB1 ASB3 ASCC2 ASCC3 ASF1A ASPH ASPM ASPRV1 ASTN2 ASXL1 ASXL2 ATAD2B ATE1 ATF7IP2 ATG12 ATG14 ATG16L1 ATG4B ATL2 ATP11A ATP13A3 ATP2B1 ATP6V1H ATP7B ATP9B ATRN ATXN1 ATXN10 ATXN7L1 AUH B3GALT2 B3GNT2 B4GALT6 BAG4 BANP BARD1 BBS9 BBX BCAR1 BCAR3 BCKDHB BCL2L11 BCL6 BICC1 BIRC2 BLCAP BLZF1 BMP8A BMPR1A BMS1 BPHL BPNT2 BRAF BRD1 BRD7 BRF1 BRIP1 BRPF3 BRWD3 BSDC1 BTAF1 BTBD10 BTBD3 BTBD7 BUD23 C14orf119 C1GALT1 C1QTNF3 C1orf146 C2orf42 C3 C5 C6orf89 CACNB3 CACNG1 CADM1 CADPS2 CALML4 CAMK2D CAMKK2 CAMKMT CAMSAP1 CAMTA1 CAPRIN2 CAPZA1 CAPZA2 CAVIN2 CBLB CCDC141 CCDC15 CCDC6 CCDC77 CCDC82 CCDC90B CCDC93 CCN4 CCNI CCNY CCNYL1 CCSAP CCSER2 CCT7 CD164 CD2AP CD46 CDC14B CDC42SE2 CDC7 CDH2 CDK13 CDK17 CDK5RAP1 CDK5RAP2 CDK6 CDK8 CDKAL1 CDKL4 CDKL5 CDS2 CDYL CEACAM1 CEBPD CELF1 CEMP1 CENPE CENPK CENPU CEP120 CEP164 CEP170 CEP192 CEP43 CERT1 CFAP298 CFAP36 CFDP1 CFI CHCHD3 CHCHD6 CHCT1 CHD1L CHD3 CHD4 CHD6 CHD7 CHD9 CHDH CHEK1 CHLSN CHM CHMP4B CHMP7 CHN2 CHST13 CHST15 CHST9 CHSY1 CIC CIRSR CKB CLASP1 CLASP2 CLCC1 CLCN1 CLDN20 CLEC18B CLEC2D CLK3 CMC1 CMC2 CMIP CMTM7 CMTM8 CMYA5 CNNM2 CNOT2 CNOT3 CNOT4 CNOT7 CNP CNTF COA1 COA6 COG2 COG7 COL10A1 COL18A1 COMMD10 COP1 COQ8A CORO1C COX11 COX18 COX6C COX7A2L CPD CPLX4 CPQ CPSF6 CRCP CREB3L2 CRIM1 CRLS1 CSGALNACT1 CSNK1E CSRNP2 CST7 CTAGE9 CTDSPL CTDSPL2 CTNNA1 CTNNAL1 CTNNB1 CTNNBIP1 CTNNBL1 CTNND1 CTSL CTTN CUL1 CUL3 CUL5 CUX1 CWC22 CWC27 CXADR CYB5A CYB5R2 CYP19A1 CYP26B1 CYP26C1 CYP27A1 CYP2J2 CYP2R1 CYP4F12 CYP4F3 CYP51A1 CYTH1 D2HGDH DAB2IP DAD1 DAP DAPK1 DARS1 DBNL DCAF5 DCBLD2 DCTN4 DCUN1D4 DDB2 DDX18 DDX19B DDX24 DDX3Y DDX42 DDX5 DECR2 DEFB131B DEK DENND1A DENND4A DERA DERL1 DGCR8 DGKD DHCR24 DHRS12 DHRS2 DHX35 DIAPH1 DIDO1 DIP2B DIPK1A DIS3 DIS3L2 DLC1 DLG1 DLX6 DMRTA2 DMTF1 DNAAF9 DNAH14 DNAJB12 DNAJB4 DNAJC25 DNAJC3 DNHD1 DOCK1 DOCK4 DOCK5 DOCK7 DPY19L1 DPYSL2 DRC1 DRD5 DROSHA DSE DST DTL DTNA DUS4L DUSP16 DYM DYNC1I2 DYNLRB1 DYNLRB2 DYRK1A E2F3 E2F5 ECHDC1 ECPAS EDA EEA1 EEF1AKMT3 EEIG1 EEPD1 EFCAB11 EFCAB9 EFTUD2 EGFR EGLN1 EHBP1 EHMT1 EIF1AX EIF2AK3 EIF2B2 EIF5A EIPR1 ELF2 ELK4 ELOVL6 ELP3 EMILIN2 EMILIN3 EML6 ENOSF1 ENPP3 ENTPD5 EP300 EPB41L2 EPB41L5 EPC2 EPDR1 EPHX2 EPN1 EPS15 EPS15L1 EPS8 ERMP1 ESPNL ESYT2 ETAA1 ETFB ETNK1 ETV6 EVA1A EVI5 EVL EXOC6B EXT1 EYA3 EZH2 F3 FAF1 FAM107B FAM120AOS FAM120C FAM133B FAM13A FAM161B FAM168A FAM168B FAM171A1 FAM177A1 FAM184A FAM193A FAM25A FANCC FANCI FANCL FARP2 FARS2 FARSB FASTKD5 FAT1 FBH1 FBLL1 FBXL17 FBXL4 FBXO11 FBXO21 FBXO33 FBXO34 FBXO7 FBXO8 FBXW11 FBXW2 FBXW4 FCHSD2 FDFT1 FEM1C FER FERMT2 FGF16 FGF7 FGL2 FHIP1A FHIT FIGN FILIP1L FKBP11 FKBP1B FKBP4 FKBP9 FLNB FLRT1 FMNL2 FMO5 FNBP1L FNDC3A FNDC3B FNIP1 FNIP2 FNTA FOXA1 FOXC1 FOXJ3 FOXN2 FOXN3 FOXO1 FOXO3 FOXP1 FOXRED2 FRAS1 FREM1 FRMD3 FRRS1 FRYL FRZB FSAF1 FSD1L FTO FUCA2 G2E3 GAA GAB2 GABRE GALE GALK2 GALNT11 GALNT2 GATA4 GATAD2A GATAD2B GBE1 GBX2 GCA GCC2 GCFC2 GCLC GCNT2 GDF11 GDF7 GDI2 GDNF GFRA4 GHRH GHSR GIGYF2 GINS1 GLDN GLG1 GLMN GLRX3 GLS GMCL1 GMDS GMPR GNA12 GNA14 GNAQ GNB5 GNRH1 GNRH2 GOLGB1 GOLIM4 GOSR1 GOT1 GP5 GPALPP1 GPBP1 GPC3 GPC4 GPC6 GPER1 GPHB5 GPHN GPR143 GPR151 GPR18 GPR22 GPR35 GPR52 GPR75 GPR75-ASB3 GPR88 GRAMD2A GRAMD2B GRB2 GRB7 GREB1 GRHL1 GRIPAP1 GSG1L GSK3B GSN GSR GTF2B GTF2F2 GTPBP10 GTPBP2 GTPBP4 GTSE1 GTSF1L GUCA2A GZF1 H2AX HABP4 HACD2 HACE1 HADH HADHB HAUS1 HBP1 HBS1L HDAC4 HDHD2 HDIP1 HDLBP HERPUD2 HFM1 HGD HIBCH HIF1A HILPDA HIPK2 HIVEP1 HIVEP2 HJURP HK2 HLF HMBOX1 HNF4G HNMT HNRNPR HOMER1 HOOK1 HPCAL1 HS2ST1 HS3ST5 HS6ST1 HSD17B12 HSD17B13 HSD17B2 HSD17B4 HSF2 HSPB1 HUS1B HYCC2 IDS IER5L IGF2BP1 IL18BP IL1R1 IL4R ILF3 IMMP1L IMMP2L IMPG2 INIP INPP4A INPP5F INSIG2 INSM1 INSM2 INSYN2A INVS IPO13 IQCB1 IQGAP2 ISM1 IST1 ITFG1 ITGA2 ITGB1 ITGB5 ITM2C ITPR2 JMJD1C JRK KANK1 KANSL1 KANSL3 KBTBD2 KCMF1 KCNC1 KCND1 KCNE5 KCNK9 KCNMB4 KCNS2 KCTD10 KCTD18 KCTD3 KDM4A KDM4B KDM4C KDM5D KDM6A KDM6B KDM7A KIAA0232 KIAA0319 KIAA0319L KIAA1958 KIDINS220 KIF13A KIF16B KIF21A KIF5B KIFC3 KLHDC10 KLHL14 KLHL26 KLHL32 KLHL8 KMT2A KMT2E KPNA5 KRABD5 KRIT1 KTN1 LACC1 LAMC1 LAMP2 LANCL1 LAPTM4A LARGE1 LARP4B LARS1 LARS2 LATS2 LCLAT1 LCOR LCORL LDLR LEMD3 LENG8 LGR5 LHFPL2 LHFPL5 LIMS1 LIN7B LIPA LIPT1 LMAN1 LMAN2L LMBR1 LMO7 LNPK LNX2 LONRF3 LOXL3 LPIN2 LPP LRBA LRCH1 LRMDA LRP1 LRP2BP LRP5 LRPPRC LRRC1 LRRC4 LRRC40 LRRC69 LRRC70 LRRC8B LRRFIP1 LRRN3 LRRTM4 LRTM2 LSM14A LTV1 LUC7L2 MAB21L2 MACF1 MAD1L1 MAF MAFA MAGI1 MAGI3 MALRD1 MAMDC2 MAN1A1 MAN2A1 MANBA MAOA MAP3K13 MAP3K2 MAP3K4 MAP3K7 MAP4 MAP4K3 MAP4K4 MAPK1 MAPK13 MAPK6 MAPK8 MAPKAPK2 MARK2 MARK3 MARK4 MAST2 MASTL MATCAP2 MATR3 MAU2 MAZ MBNL2 MBTD1 MCCC2 MCF2 MCFD2 MCMDC2 MECP2 MED13 MEF2A MEGF8 MEMO1 MERTK MESP2 METAP1D METTL15 METTL21A METTL4 METTL8 MGAT4A MGAT5 MGST2 MIA2 MICA MIER3 MINDY3 MINK1 MINPP1 MIPOL1 MIX23 MKLN1 MKNK1 MLH3 MLLT10 MLNR MMADHC MMP15 MMS22L MNAT1 MND1 MOCS2 MORC2 MPC2 MPHOSPH6 MPZL1 MREG MRM3 MRNIP MROH8 MRPL1 MRPL19 MRPL37 MRPS21 MRPS22 MRPS28 MRPS5 MRTFA MRTFB MSANTD1 MSI2 MTAP MTERF2 MTF2 MTG1 MTHFS MTM1 MTMR10 MTMR2 MTRR MTSS1 MTSS2 MTX2 MVB12B MX2 MYADM MYCBP2 MYH10 MYL9 MYLK MYO18A MYO1B MYO1E MYO6 MYSM1 N4BP1 N4BP2L1 NAA35 NAA38 NACA NADK NADK2 NAP1L1 NAPB NAT8 NBAS NBPF10 NCEH1 NCK1 NCKAP1 NCOA3 NCOA5 NCOA6 NCR3LG1 NDE1 NDEL1 NDRG1 NDUFA10 NDUFAF2 NDUFAF8 NDUFB4 NDUFB9 NDUFC1 NDUFS4 NEDD4 NEDD4L NEK1 NEK7 NELFA NET1 NEU3 NF1 NFAT5 NFATC1 NFATC3 NFX1 NGLY1 NHSL1 NINL NIPBL NIPSNAP2 NKD1 NKX2-4 NLGN3 NLGN4Y NME9 NOAZFP NOL10 NOS1AP NPAS2 NPEPL1 NPLOC4 NPSR1 NR1H4 NR2C1 NR5A1 NRBF2 NRDC NRIP1 NRSN1 NSD2 NSFL1C NSL1 NSMCE2 NSUN6 NUBPL NUDCD3 NUDT5 NUF2 NUFIP1 NUP35 NUP54 NUP93 NUTM2A NUTM2B NXPH3 OAZ2 OCA2 OCSTAMP OGFOD1 OLA1 OLFML2B OMG ONECUT1 ONECUT2 OPHN1 OPN5 ORC4 ORMDL1 OSBPL3 OSBPL9 OSMR OTUD3 OXER1 OXR1 PABIR1 PACRG PACSIN2 PAH PAK2 PALS1 PANK1 PAPSS1 PAQR3 PAQR5 PARD3 PARD3B PARN PARP12 PARP4 PAWR PC PCCA PCM1 PCMTD1 PCNX1 PCSK6 PCSK9 PDCD10 PDCD6IP PDE3B PDE4D PDE8A PDHX PDIA5 PDK1 PDLIM1 PDLIM5 PDLIM7 PDS5A PDS5B PDZK1 PEF1 PFDN1 PFKFB1 PFN2 PGGT1B PGM3 PHACTR2 PHACTR4 PHC2 PHF14 PHF20 PHF21A PHF3 PHKA2 PHKB PHLDB3 PHLPP1 PHOSPHO2 PHTF1 PHYHIPL PHYKPL PIAS1 PICALM PIH1D2 PIK3C3 PIK3CA PIK3CB PIKFYVE PIN4 PIP5K1C PITPNM3 PKP4 PLA2G12A PLA2G12B PLA2G4C PLAG1 PLCB4 PLD1 PLEKHA1 PLEKHA5 PLEKHA7 PLEKHB2 PLEKHF2 PLPPR1 PLSCR4 PLXDC2 PLXNB1 PLXNC1 PMF1-BGLAP POLE4 POLR1B POLR3E POM121 POMZP3 PON3 POU2F1 POU4F1 POU5F2 PPA2 PPARD PPARG PPARGC1A PPCDC PPIG PPIL4 PPM1A PPM1H PPP1R12B PPP1R12C PPP1R13L PPP1R9A PPP2R2A PPP2R5A PPP2R5E PPP3R1 PPP4R1 PPP4R2 PPP4R3A PPP6R2 PPP6R3 PRAG1 PRDM2 PRIM2 PRKACB PRKAR1A PRKAR1B PRKCA PRKCZ PRMT7 PRORP PROS1 PROX1 PRPF40A PRPSAP1 PRR4 PRRC1 PRRC2C PRSS48 PRTG PSMA1 PSMA4 PSMA6 PSMB1 PSMB7 PSMC2 PSMD13 PSMD14 PSMG4 PTBP2 PTCHD4 PTEN PTGER1 PTGR3 PTH1R PTK2 PTMS PTPN1 PTPN18 PTPN2 PTPN3 PTPRA PTPRF PTPRG PTPRK PTPRM PTPRO PTPRS PTRHD1 PTTG1IP PUM1 PUM2 PUS10 PWP1 PXDNL PXN PYM1 QKI QSER1 QTGAL QTMAN R3HCC1L R3HDM1 RAB21 RAB28 RAB3GAP1 RAB3GAP2 RAB43 RAB4A RAB5B RABGAP1L RABGEF1 RAD18 RAD23B RAD50 RAD51B RALA RALGAPA2 RALGAPB RALGPS2 RANBP9 RAP1GAP RAPGEF5 RAPGEF6 RAPH1 RARS2 RASA1 RASA2 RASL11B RASSF2 RB1 RB1CC1 RBFOX2 RBM26 RBM33 RBM34 RBM4 RBM41 RBM44 RBM6 RBPJ RC3H1 RCOR1 RCOR3 RDH10 REEP5 REL RELCH RELN REPS1 RERE REV1 RFC3 RFFL RFX3 RFX7 RGL4 RGMA RGS5 RHOBTB1 RIC1 RICTOR RMP64 RNASET2 RNF103 RNF113B RNF114 RNF13 RNF146 RNF169 RNF19A RNF2 RNF213 RNF214 RNF220 RNF32 RNF43 RNGTT RNPEP ROBO1 ROCK1 ROCK2 RPA1 RPAIN RPAP2 RPE RPL31 RPRD1A RPRD1B RPS27A RPS4Y1 RPS6KA2 RPS6KA3 RPS6KB1 RPS6KC1 RPTOR RRBP1 RREB1 RRM1 RRM2 RSF1 RSKR RSRC1 RTN4 RUNX2 RUVBL1 RYBP RYK S100PBP SACK1C SAMD4A SAMD4B SAMM50 SAMTOR SAR1A SAR1B SARDH SART3 SATL1 SAYSD1 SBF1 SBF2 SCAF11 SCARB1 SCD SCD5 SCFD1 SCFD2 SCG5 SCGB3A1 SCLT1 SCLY SCMH1 SCN1A SCYL2 SDC2 SDCBP2 SDCCAG8 SDHAF2 SDHAF4 SDK1 SEC14L1 SEC22A SEC22C SEC24D SEC63 SEH1L SELENOF SELENOO SEMA4F SERGEF SESTD1 SETD2 SETD3 SETD4 SETD5 SF3B1 SF3B4 SFRP5 SFT2D3 SFXN5 SGCE SGMS1 SGTB SH2B2 SH3BGRL2 SH3BP4 SH3KBP1 SH3RF1 SHANK2 SHBG SHLD2 SHPRH SHQ1 SIAH1 SIK2 SIK3 SIPA1L1 SKI SLAIN2 SLC13A3 SLC13A5 SLC19A1 SLC19A2 SLC20A2 SLC22A13 SLC22A16 SLC22A23 SLC22A3 SLC22A9 SLC23A2 SLC25A13 SLC25A26 SLC25A33 SLC25A37 SLC25A40 SLC25A44 SLC25A51 SLC26A5 SLC29A4 SLC2A13 SLC2A14 SLC2A9 SLC30A6 SLC30A7 SLC35G2 SLC37A4 SLC38A1 SLC38A5 SLC39A10 SLC39A11 SLC39A14 SLC39A9 SLC44A1 SLC5A3 SLC66A2 SLC66A3 SLC71A1 SLC7A1 SLC7A2 SLC9D1 SLMAP SLTM SLX4IP SMAD2 SMAD3 SMAD4 SMARCA1 SMARCAD1 SMARCB1 SMC5 SMC6 SMCHD1 SMG6 SMG7 SMIM26 SMLR1 SMOC1 SMURF1 SMYD2 SMYD3 SMYD5 SND1 SNTB1 SNU13 SNX10 SNX13 SNX14 SNX25 SNX27 SNX29 SNX30 SNX9 SOAT1 SOCS5 SORBS1 SORBS2 SORL1 SOS1 SOX13 SOX5 SP100 SPAG16 SPATS2L SPDYA SPECC1L SPG11 SPIDR SPIN1 SPOCK2 SPOPL SPPL2A SPPL2B SPPL3 SPRED1 SPRN SPRY1 SPRY3 SPTBN1 SPTLC3 SQLE SRBD1 SRD5A1 SREBF2 SRPK1 SRPK2 SRPRB SS18L1 SSPN SSR3 ST3GAL2 ST3GAL6 ST6GAL1 ST6GALNAC6 STAM STARD13 STAU2 STK17A STK24 STK3 STK33 STK38L STK39 STK4 STOML3 STPG4 STRBP STT3B STX16 STX17 STX19 STX8 STXBP2 STXBP3 STXBP4 STXBP6 SUCLG1 SUCLG2 SUGCT SUMO1 SUMO4 SUPT4H1 SUPT6H SUSD1 SUSD2 SUV39H2 SVIP SYNJ2 TAB2 TAB3 TACR1 TAF11 TAF2 TAF3 TAMM41 TANK TAOK2 TARBP1 TAS2R13 TAS2R14 TAS2R3 TAS2R30 TAS2R31 TAS2R4 TAS2R43 TAS2R50 TASP1 TATDN2 TBC1D14 TBC1D22A TBC1D4 TBC1D5 TBC1D8 TBC1D8B TBC1D9 TBCA TBK1 TBL1XR1 TBR1 TCAF1 TCEA1 TCF12 TCF20 TCF25 TDP2 TDRD7 TDRP TEAD1 TEAD4 TENT4A TET3 TEX10 TEX2 TEX261 TFCP2 TFDP2 TFPI TG TGFB2 TGFB3 TGFBR2 TGFBR3 TGOLN2 THAP2 THAP6 THEM4 THTPA TICRR TIMP3 TIPE3 TJAP1 TJP1 TJP2 TLK1 TLK2 TM9SF4 TMCC1 TMED3 TMED5 TMEM117 TMEM131 TMEM135 TMEM140 TMEM14B TMEM161B TMEM165 TMEM170B TMEM178A TMEM181 TMEM185B TMEM200B TMEM200C TMEM236 TMEM242 TMEM243 TMEM245 TMEM248 TMEM263 TMEM45B TMEM63B TMEM8B TMEM9B TMF1 TNFRSF10D TNFRSF21 TNFSF14 TNIK TNIP1 TNKS TNPO3 TNRC18 TNRC6A TNRC6B TNRC6C TNS3 TOM1L1 TOMM70 TOP1 TOP2A TOP2B TOP6BL TOX3 TP53BP2 TRA2B TRAK1 TRAM2 TRAP1 TRIM24 TRIM26 TRIM33 TRIM44 TRIM71 TRIO TRIP11 TRIP12 TRIQK TRMT11 TRMT5 TRPC4AP TRPM4 TSC22D1 TSFM TSGA10 TSNARE1 TSPAN9 TSPYL1 TSPYL6 TTBK2 TTC17 TTC28 TTC3 TTC6 TTI1 TTLL5 TUBGCP3 TVP23B TXNRD3 TYW3 U2AF2 UBA1 UBA6 UBAC2 UBE2E1 UBE2F UBE2H UBE2K UBE3A UBE3D UBE4B UBL3 UBP1 UBR3 UBR4 UBTD1 UCHL3 UCHL5 UCK2 UFSP1 UGCG UGGT1 UGGT2 UGP2 UGT2A3 UHRF2 UMAD1 UNC119B UNC5CL UNK UQCC1 URI1 USO1 USP10 USP13 USP24 USP25 USP3 USP31 USP36 USP40 USP47 USP9X UTRN UXS1 VAPB VCF1 VCP VCPKMT VEZT VKORC1L1 VMP1 VPS36 VPS39 VPS53 VPS54 VPS8 VRK2 VSNL1 VWA8 WAC WASF1 WASF3 WASHC3 WDPCP WDR20 WDR27 WDR35 WDR4 WDR5B WDR70 WDSUB1 WIPI2 WNT11 WTAP WWC2 WWOX WWP1 WWTR1 XPO6 XRN1 XRN2 XRRA1 XXYLT1 YARS2 YIPF6 YLPM1 YTHDC2 ZAP70 ZBED4 ZBED6 ZBTB2 ZBTB20 ZBTB43 ZC2HC1B ZC3H14 ZC3H15 ZC3H7A ZCCHC14 ZCCHC2 ZCCHC7 ZDHHC14 ZDHHC20 ZDHHC21 ZDHHC7 ZEB1 ZFAND3 ZFAND6 ZFHX2 ZFHX3 ZFR ZFX ZFYVE16 ZHX2 ZMAT3 ZMIZ1 ZMYND11 ZNF10 ZNF12 ZNF124 ZNF133 ZNF140 ZNF160 ZNF189 ZNF235 ZNF236 ZNF251 ZNF26 ZNF267 ZNF275 ZNF282 ZNF283 ZNF292 ZNF326 ZNF337 ZNF384 ZNF407 ZNF430 ZNF44 ZNF445 ZNF460 ZNF496 ZNF507 ZNF518A ZNF527 ZNF529 ZNF554 ZNF557 ZNF577 ZNF579 ZNF609 ZNF638 ZNF644 ZNF655 ZNF680 ZNF704 ZNF750 ZNF772 ZNF777 ZNF780A ZNF780B ZNF782 ZNF8 ZNF860 ZNF875 ZNRF1 ZNRF3 ZRANB1 ZRANB3 ZSCAN5A ZSCAN9 ZSWIM5 ZSWIM7 ZZZ3

Column: 40478_2020_1021_MOESM5_ESM.xlsx-HepG2_transcripts-HNRNPM_HEPG2
Caption: List of unique annotated transcripts bound by MATR3 and hnRNPM at 3′-UTR, **5**  Additional file 5: Table S3. List of transcripts bound by MATR3 and hnRNPM in K562 and HepG2 cells
Genes (839): ABCD3 ACACA ACSF3 ACSL3 ACSS1 ACTN1 ACTN4 ACVR2A ADAM8 ADD1 ADGRB3 ADI1 ADIPOR2 ADK AFDN AFG2A AGAP1 AGAP3 AGFG1 AGO2 AGPAT3 AGPS AHCTF1 AIG1 AK4 AKAP1 AKAP13 AKAP8 AKT2 ALG13 AMBRA1 AMFR ANGPT2 ANKLE2 ANKRD10 ANKRD11 ANKRD12 ANKRD13D ANKRD17 ANKRD28 ANKRD61 AP1AR AP2A2 AP3D1 APLF APLP2 ARAP1 ARF1 ARHGAP17 ARHGAP18 ARHGAP5 ARHGEF12 ARHGEF7 ARID1A ARSB ASAP1 ASAP2 ASB1 ASPH ASPSCR1 ASXL1 ASXL2 ATAD3B ATF7IP2 ATL2 ATM ATP7B ATP9B ATRN ATRX ATXN1 AXIN1 AXIN2 B3GALT2 BACH1 BANP BAZ1B BCAR1 BCAR3 BCAT1 BCL6 BCLAF1 BCR BIRC6 BRD1 BRD2 BRD3 BRD4 BRD9 BRF1 BSG C14orf119 C1GALT1 C3 CABIN1 CAMSAP1 CAMTA1 CANX CARHSP1 CBFA2T2 CC2D1B CCNL1 CCNY CD8A CDC25C CDC7 CDH2 CDK13 CDK5RAP2 CDK6 CDK7 CDYL CELF1 CENPM CEP43 CFAP184 CFDP1 CFI CHD4 CHD6 CHD7 CHDH CHLSN CHPT1 CHST15 CLASP1 CLASRP CLK3 CLMN CMC2 CNIH1 CNKSR3 CNOT3 CNOT7 CNOT8 CNTF COA1 COP1 COPS7B COQ8A COX11 CPNE1 CRCP CREB3L2 CRIM1 CRIP2 CRISPLD2 CRTC1 CRTC2 CSNK1A1 CSNK1D CTBP1 CTNNA1 CTNNB1 CTNND1 CTPS1 CTTN CUL3 CUL4A CUX1 CYFIP1 CYP26B1 CYP4F3 D2HGDH DAZAP1 DCTN5 DDI2 DDX3X DEPDC1B DGCR8 DGUOK DHFR DHX35 DICER1 DIDO1 DIP2B DIP2C DISC1 DLC1 DLG1 DLGAP4 DNAH14 DNAJA2 DNAJB6 DNAJC15 DNAJC3 DNAJC5 DOCK1 DOCK5 DOT1L DPP7 DRC1 DRD5 DSTN DTYMK DUS4L DUSP16 DYRK1A DYSF E2F3 EDA EDEM1 EHBP1 EHMT1 EIF3B EIF4B EIF4G3 EIPR1 ENAH EP300 EPAS1 EPB41L2 EPC2 EPN1 EPS8 ERCC3 ESYT2 EVI5 EVPL EXOC6B EXT1 FAF1 FAM107B FAM131A FAM156A FAM168B FAM193A FAM20C FANCL FARP2 FAT1 FBH1 FBXL17 FBXL4 FBXO33 FBXO46 FBXO7 FBXW11 FBXW4 FCHSD2 FEZ2 FLNB FMNL2 FNDC3A FNDC3B FOXJ3 FOXK1 FOXK2 FOXN3 FOXO1 FOXO3 FOXP1 FOXRED1 FRAS1 FRS2 G2E3 GAB2 GAL3ST2 GALK2 GALNT11 GALNT2 GATAD2B GBF1 GBX2 GDI2 GDNF GET4 GHSR GIPC2 GLMN GLUL GMDS GNA12 GNA14 GNAQ GNB1 GOLGA3 GPC4 GPC6 GPHN GPR146 GPR18 GPR22 GPR52 GRB2 GSG1L GSPT1 GTF2I GUK1 H6PD HACD3 HAGH HAPSTR1 HDAC4 HDLBP HECTD1 HERC2 HGFAC HIPK2 HIVEP1 HLF HMGCR HMGCS1 HNMT HNRNPK HNRNPLL HNRNPM HS2ST1 HSD17B4 IBTK IDI1 IGF2BP2 IGF2BP3 IGF2R ILF3 IMMP2L INPP5A INSM2 IP6K2 IQGAP2 IRF2 ITFG1 ITGA2 ITPR2 IZUMO4 JAG1 JMJD1C KANK1 KANSL1 KCMF1 KCNAB2 KCTD3 KDM3A KDM4C KDM6A KHDRBS1 KIAA1191 KIF16B KLF13 KLHDC4 KMT5B L3MBTL4 LAMC1 LARP1 LARP4B LCOR LDAH LEMD3 LENG9 LETM1 LHFPL2 LHFPL5 LPIN2 LPP LRBA LRMDA LRP5 LRPAP1 LRRC1 LRRC46 LRRC8D LSS LUZP2 MAD1L1 MAFA MAGI1 MAGI3 MAN2A1 MAP3K1 MAP4K3 MAP4K4 MAPK6 MAPRE1 MATR3 MBP MBTPS1 MDM2 MED13 MED13L MEMO1 MERTK MGAT1 MGAT4A MGAT5 MGMT MIA2 MKLN1 MLEC MLLT10 MMADHC MOCS1 MON1B MORC2 MORF4L1 MPG MROH8 MRPL14 MRPL33 MRPS18A MSI2 MTG1 MTG2 MTHFD1L MTHFSD MTMR9 MTNR1A MTR MTSS1 MTUS1 MTX2 MUC6 MXRA7 N4BP1 N4BP2L2 NACC1 NAP1L4 NAPB NAT10 NAXD NCAPG2 NCKAP1 NCOA6 NCOR1 NDEL1 NDST1 NDUFA10 NDUFAB1 NDUFAF2 NDUFB4 NDUFB9 NDUFS6 NEDD4L NEK11 NFATC3 NFE2L2 NFIA NFIX NHSL1 NINL NKD1 NKX2-4 NOL10 NOP58 NOS1AP NPAS2 NPSR1 NRIP1 NSD2 NSL1 NUBPL NUDT3 NUTM2B OGA OGT OLA1 OMG ORAI1 ORC4 OSBPL2 OSMR PABPC4 PAFAH1B1 PAK2 PAM16 PANK2 PAPSS1 PARD3 PARL PCGF3 PCM1 PCMTD2 PCNX1 PCSK6 PCSK9 PDCD2L PDCD6 PDE3B PDE8A PDIA5 PDLIM1 PDSS2 PEG10 PEG3 PEX26 PHF11 PHF2 PHF21A PHGDH PHLPP1 PHYHIPL PICALM PIGV PIP4K2B PLA2G2E PLCB1 PLCG1 PLLP PLXNC1 PNRC1 POLE4 POLR2B POM121 PPFIA1 PPIL2 PPIL4 PPP1R9A PPP2R2A PPP2R5E PPP4R2 PPP6R2 PPP6R3 PRAM1 PRIM2 PRKAR1B PRKCZ PRORP PRPF40A PRPF6 PRPSAP1 PRR4 PRRC2B PSKH1 PSMA6 PSMA7 PSMD14 PSMG4 PTBP1 PTCHD4 PTK2 PTPN18 PTPN4 PTPRA PTPRF PTPRG PTPRK PTPRN2 PTTG1IP PXDNL QKI QPRT QRICH2 QTGAL R3HDM2 RAB28 RAB3GAP1 RAB7A RAC1 RANBP10 RANBP9 RAP1GAP RB1CC1 RBFOX2 RBM19 RBM26 RBM33 RCL1 RELN RERE RFFL RGL4 RGS12 RGS3 RHBDF2 RNASET2 RNF213 RNF32 ROCK2 RPL13 RPL22 RPP14 RPRD1B RPRD2 RPS15A RPS4Y1 RPS7 RPS9 RPTOR RRBP1 RREB1 RUNX2 RYBP S100A13 SAFB2 SAMD4A SARDH SBF2 SBNO2 SCAF11 SCAF8 SCAP SCCPDH SCFD1 SCML1 SDC2 SEC14L1 SEPSECS SESTD1 SETD2 SETD4 SETD5 SETX SFT2D1 SGTA SH2B3 SH3BP4 SH3TC1 SHANK2 SHH SHPRH SIAH1 SIK1 SIK3 SIN3B SIRT5 SKI SKP1 SLC12A8 SLC20A2 SLC22A23 SLC25A13 SLC25A37 SLC26A5 SLC29A4 SLC2A9 SLC38A10 SLC38A5 SLC38A8 SLC39A14 SLC39A9 SLC5A3 SLC66A2 SLC66A3 SLC7A11 SLC9D1 SLIRP SLMAP SMAD3 SMARCA1 SMCHD1 SMCO4 SMYD3 SNAP47 SND1 SNN SNORC SNRK SNTB1 SNX13 SNX25 SNX29 SNX9 SOCS6 SOCS7 SOD2 SORT1 SP3 SPATS2L SPDEF SPDYA SPG7 SPON2 SPRED2 SPRN SPTBN1 SPTSSA SRCIN1 SRPK2 SS18L1 SSH3 SSU72 ST14 ST3GAL6 STAG1 STARD13 STAU1 STK24 STK39 STT3B SUB1 SUCLG2 SUN1 SYCP2L SYNJ2 TACC1 TAOK1 TAOK2 TARBP1 TAS2R14 TAS2R30 TAS2R31 TAS2R4 TAS2R50 TASOR2 TBC1D14 TBC1D22A TBC1D2B TBC1D4 TBC1D5 TBC1D8 TBL1XR1 TCF12 TCF7L2 TDRP TEAD1 TENT2 TENT4A TERT TET3 TEX22 TFDP1 TGFBR3 THAP2 TLE1 TLK1 TMBIM6 TMEM131 TMEM135 TMEM160 TMEM178A TMEM181 TMEM185B TMEM248 TMEM80 TNFRSF21 TNKS TNRC18 TNRC6A TNRC6B TNS3 TOMM70 TOP2B TOX3 TRA2B TRAP1 TRIM24 TRIM71 TRIO TRNT1 TSNARE1 TTC3 TTC39B TXLNA U2AF2 UBAP1 UBE2D3 UBE2G2 UBE2H UBE2I UBE2J2 UBE2K UBE2L3 UBN1 UBP1 UBR3 UCK2 UCKL1 UGP2 UGT2B7 UHRF2 ULK2 URGCP-MRPS24 URI1 USP1 USP10 USP22 USP3 USP31 USP36 USP7 UTRN VAPA VAPB VAV2 VEGFA VPS13B VWA8 WAC WASF1 WDR27 WDR35 WDR37 WDR4 WDR45B WDR5 WDR82 WNK2 WTIP WWOX WWTR1 XPR1 XRCC3 XRN2 YBX3 YEATS2 YWHAG YY1AP1 ZAP70 ZBED4 ZC3H4 ZCCHC14 ZCCHC2 ZCCHC7 ZDHHC20 ZDHHC21 ZFAND2A ZFAND3 ZFHX3 ZFYVE27 ZHX2 ZMYND11 ZNF117 ZNF124 ZNF148 ZNF266 ZNF277 ZNF292 ZNF44 ZNF444 ZNF496 ZNF512 ZNF518A ZNF562 ZNF605 ZNF609 ZNF638 ZNF644 ZNF680 ZNF746 ZNF750 ZNF780A ZNF780B ZNF782 ZNF787 ZNF860 ZNRF1 ZNRF3 ZRANB1 ZXDC ZZZ3
